Paper: PMC11885647
Gene lists read by software from the paper's tables and supplementary files (Rummagene). Names were converted to human gene symbols, whatever the organism studied; row order is not kept.

Column: 41392_2024_Article_2095.nxml-Table_1-Protein
Genes (18): ATG7, MGMT, APEX1, ATG3, PTEN, XRCC5, ATM, YAP1, HDAC8, KEAP1, XRCC1, MICU1, HDAC4, XRCC3, ARHGEF7, MPG, RAD51, ATG4B
